Paper: PMC7324832
Gene lists read by software from the paper's tables and supplementary files (Rummagene). Names were converted to human gene symbols, whatever the organism studied; row order is not kept.

Column: jvms-82-713.nxml--Gene
Caption: phosphoribosyltransferase 1 used for normalization. The primers used in this study are shown in **Table 1**  Primers used in this studySox2Klf4c-MycFABP4PPARγBMP1SPP1HPRT1
Genes (5): BMP1, FABP4, SPP1, HPRT1, MYC
